Paper: PMC11489175
Gene lists read by software from the paper's tables and supplementary files (Rummagene). Names were converted to human gene symbols, whatever the organism studied; row order is not kept.

Column: ijbsv20p5208.nxml-Table_1-Cellular_mechanism
Genes (6): USP7, USP35, USP48, USP28, USP39, USP8
